Source: Rummagene, which extracts columns of genes from supplementary tables. Genes are given as human symbols even where the study used another organism, and not in the table's order.

Genes (10): C2, C3, C4A, C5, C6, H1-0, HM13, HMX1, HSPB8, RLN2
Column: RA-015-D5RA06418J-s001.pdf-4-C2

Paper: PMC12624851
